Paper: PMC6042786
Source: Rummagene, which extracts columns of genes from supplementary tables. Genes are given as human symbols even where the study used another organism, and not in the table's order.

Column: pone.0200487.s008.xlsx-Tabelle1-Antibodies
Caption: All antibodies used in this study are collectively described in **S1 Table**  List of antibodies used in this study.(XLSX)  Click here for additional data file
Genes (10): MYH9 NPHS1 DNMBP MYL9 UNC45A H3C1 AIF1L CCND1 GAPDH NID1

Column: pone.0200487.s001.xlsx-2_AIF1L_interactome-Gene_names_primary
Caption: created using the GraphPad Prism software. For proteomic datasets and a detailed analysis see **S1 Dataset**  AIF1L interaction proteome.(XLSX)  Click here for additional data file
Genes (38): CBX5 UNC45A RBBP4 UBTF EZR CHAF1A SMTN CHAF1B CHD4 MYL1 MYL9 HEATR1 MACROH2A1 ANXA2 CBX3 H2AZ1 ACIN1 RSF1 MYL6 TOP2A H2AC6 MSN ZFHX4 RDX SAFB SNU13 SMCHD1 RNPS1 AIF1L SAFB2 AP3D1 SMC1A MYH9 SLTM MYH14 H2AC14 TOP2B MYL12A

Column: pone.0200487.s001.xlsx-4_raw_data_AIF1L_interactome-Gene_names
Caption: created using the GraphPad Prism software. For proteomic datasets and a detailed analysis see **S1 Dataset**  AIF1L interaction proteome.(XLSX)  Click here for additional data file
Genes (672): UNC45A YWHAE RPS25 DSTN PNO1 EMD RPL38 WDR43 GTPBP4 SLC25A3 TWF1 MYL6B CRYAB MYO1B CHAF1A ZNF185 RPL19 MFGE8 GALK1 COL18A1 COPB1 PPP1R18 PCMT1 RASAL2 TGM2 AFG2A SNW1 RALY SRSF3 HSPA9 HNF1B CCN1 MYO1C EIF4G1 SMARCA1 SFN ALYREF DDX27 EIF4A3 RPL37A TLN1 CAD ELAVL2 TRIM21 CAPZB HSP90AB1 FLNA ACTG1 PALM2AKAP2 VIM SRSF9 PHB2 RPL22 RBFA H1-10 PKP2 PCBP1 DMD WDR36 THY1 XRCC5 YWHAG RACGAP1 RPL5 BCLAF1 COL4A1 LASP1 NONO ASCC3 EEF1D EIF5B ANLN COL1A1 SSRP1 TNC YTHDF3 TRIM28 SSBP1 RRBP1 AIF1L QSER1 ATXN2 KANK1 PFN1 RPS5 ELAVL1 HMGA1 KIF2A TAF4 SMC4 RPS12 RPL6 PSMD2 PTBP1 RPL36A RBM8A UPF1 RPL35A SNRPF DSG2 SMG1 SRSF7 UQCRC2 RPL36AL PABPC4 TBK1 USP7 RPL10 ARID3A MAP4 G3BP2 RB1CC1 YTHDF1 RSF1 RPL7 HNRNPA2B1 S100A6 ARID1A OTUD4 RPS20 PSMC5 COL4A2 ACTN4 PRKDC HNRNPL STX5 CDC5L JUP SMC3 SMARCC2 ERBIN SF1 CCDC80 AP3D1 PPIL1 AGO2 LRRFIP2 RPL27 NUMA1 CGN SLTM RPS23 CHAF1B PARP1 SEC23A RUNX2 RAI14 LARP4B TFG TUFM PUM1 RPA1 IGF2BP1 RCN1 MRPL11 CHCHD3 CSNK1A1 TIAL1 LGALS3BP SEC61B ADAR CD109 RAVER1 UTRN MYL9 CHD4 TRA2B PHB1 CBX3 EDC4 DDX21 ACTN1 U2AF1 NOP56 TUBGCP3 SMCHD1 NPM1 EEF1G HNRNPU YTHDC2 ARPC1B COPG1 C1QBP ATXN2L FUS SLC25A10 PPP1R12A USP10 IGF2BP2 SRSF1 CLIC1 SERPINE1 AKAP8L SSH1 EIF4A1 NOP2 CCAR2 RBMS2 PLEC ACTR3 YLPM1 TUBGCP4 PLOD1 RPL36 CFL1 GOLGB1 ZCCHC8 STAT1 RPS4Y1 RPL27A RPS6 SUPT16H SNRPD2 NOP16 MKI67 RAB5C LIMCH1 PABPN1 HBA1 U2SURP TRA2A DST DAZAP1 HSPB1 MYBBP1A HEATR1 SAFB2 YTHDC1 ATP5F1C RPS13 GAS2L3 MRPL16 CKAP2 TMPO DDX41 FLII ARPC2 POLR2B SFPQ HNRNPK RPLP1 RPL21 TBL3 PHLDB2 PLCB4 MYH14 SNRPD3 RTCB MAGED1 EIF6 RPL9 SLC25A13 TUBGCP6 UBTF RPS19 YWHAB PCM1 HSP90AA1 TPM4 SPTBN1 DHX15 KNL1 LRPPRC SYNCRIP RPL23 ARPC5L HMGA2 RPL18 NUDT16L1 KHSRP PNN CTNNA2 TAGLN2 CD2AP LARP1 RPS2 RAB28 CORO2B DGCR8 RPS7 IGF2BP3 PRRC2A PDLIM7 FAU FLNB SHROOM3 NF2 DHX30 PRPF19 DHX8 DDX5 HNRNPDL SEC13 CAPRIN1 RPL3 TOP2A THRAP3 HNRNPA0 SVIL FUBP3 ALMS1 NCOA3 EXOSC4 DBN1 SAP18 RPS18 DAPK1 SRRM1 RDX SLC25A11 FAM120A RPL13A HSPG2 AAK1 NSUN2 MRTO4 SNRNP70 TRIM27 DNAJA3 RSL1D1 PRDX1 SNU13 GTF2I EEF2 SF3B6 YWHAH ARF4 IMMT RPL34 LTV1 HSPA6 CNOT12 EWSR1 PRKRA MSN RPL14 MPHOSPH9 RPL35 TNRC6A DCD PGAM5 SPECC1 ZFHX4 SDCBP PRC1 SACK1H NAT10 BMS1 DTX3L DPYSL3 CHTF8 H1-0 SF3B3 MYO1D AIRIM MBNL1 NDUFA9 ATAD3A DHX9 RPL8 ACTBL2 SMARCC1 SNRPD1 TAF6 H1-5 AQR YWHAQ MCM5 LDHA COPA PRRC2C RPL30 TMOD3 RP9 SPECC1L MYO18A TBL1XR1 CINP SMC1A RPS4X RPS15A SLC25A5 HNRNPM LRCH1 RPL18A FAM168A HNRNPAB SEC16A IQGAP1 RPS28 ARPC5 RPL15 RPS14 TJP2 TUBB4B SF3B1 SREBF1 SEC31A CNOT1 DNAJC9 SMC2 CLINT1 NUP214 RPL7A MRPS7 MPRIP ATP5F1A RPL26L1 LIG3 PSPC1 HNRNPC NCOR1 SPTAN1 DIMT1 YBX3 ARPC3 SNRNP200 LMNA KHDRBS1 CSDE1 S100A9 RPS15 MTREX ZNF281 RFC4 FXR1 AHCY CASC3 MROH2A ATP5F1B SERBP1 ILF3 GNL2 STRN3 TUBA4A MLF2 S100A8 MATR3 MCM7 LSM12 POTEF USP28 G3BP1 ILF2 DDX3Y LDHB RPA2 RCC1 RFC1 IARS1 TOP1 TARDBP SIPA1L3 MAGOHB H4C1 UACA YBX1 MRPS23 ADAMTS1 INA PRPF8 DROSHA MTDH MYO6 SKP1 CAPZA1 PPP1R13L PFKP KIAA1217 RTRAF NOP58 NUCLEOLIN RPL24 HSPA8 PHIP RBBP6 PDLIM1 MACF1 HNRNPF SNRPB2 SAMM50 CBFB VCAN EFTUD2 CHTOP CBX5 MYL12A RPS9 RPL17 HNRNPH1 LGALS1 TAF15 CTSA MVP SRP14 RAB1A DDX3X MRPS26 PSIP1 RPL12 CNN2 SDC2 SF3B2 RPL31 SCFD1 NUFIP2 NEXN RPL13 YTHDF2 STAU1 APOB RPS8 NOLC1 RPS16 HNRNPR FBL CUX1 LACTB SAFB FXR2 CALD1 DOCK7 TGFB1I1 RBM10 RBM3 CALU CLTC RPS27 RPL4 AKAP8 RCN2 HSPA5 SEC24B RPL23A IQGAP3 RPL10A DHX36 KIF14 RPS24 TCOF1 MACROH2A1 PPP1CB SNRPA RBM14 TSLIG3A GSN KRT18 RAN DDX17 DSP SDC4 PPP1R12C FLNC MSL1 RPS3A CAPZA2 RPS11 TECR LRRC59 DDX6 UBAP2 SRSF6 MYH9 MYL6 RNPS1 TRIOBP DPYSL2 HP1BP3 MOV10 AFG2B TAOK2 RBPMS RPL29 NES TNRC6B LMNB2 GAPDH SIPA1 YWHAZ HNRNPUL1 RPLP2 TRPS1 NUDT21 ACTR2 ATXN1 CTNNA1 PKP4 SRRM2 EFHD2 TUBB6 AP3S1 UBAP2L NCOA2 ACIN1 SNRPE SLC25A1 CTTN MYH10 CORO1B CPSF1 AURKB WDR1 ZC3HAV1 XRN2 TUBGCP2 RBM6 SLIRP RACK1 DAPK3 APC ERH TFAM ATP5PO HELZ PPP1CA MYLK CFL2 AHNAK SEC23IP ELOB MAP7D1 STRAP MIDEAS ZNF326 KIF23 PPIA PLEKHG3 AMOTL2 EPPK1 KPNB1 C1orf35 PAWR CIT EPB41L3 RPS3 RPL11 TOP2B LMO7 CHD2 ZMIZ1 SMARCA5 CORO1C CGAS KIF4A RPA3 NUP153 CTNNB1 CARD19 NT5DC2 PARP9 HADHA GREM1 LUZP1 VARS1 SMTN TUBB HSPD1 HNRNPD SNRPC EZR HNRNPH3 DDX18 XRCC6 RPL28 CIRBP PLOD3 DDX1 BANF1 TJP1 FN1 RPL32 MAP1B
